Source: Rummagene, which extracts columns of genes from supplementary tables. Genes are given as human symbols even where the study used another organism, and not in the table's order.

Genes (7): ADCK2, ANXA5, C5orf15, EIF2B1, RNF115, TOB1, TOR3A
Column: CNR2-5-e1522.nxml--Gene_symbol
Caption: Among the 48 DEGs, Table 1 listed top 10 up‐regulated and Table **2**  Top 10 down‐regulated genes within 48 overlapped differential expressed genesANXA5TOR3AZNF364EIF2B1TOB1FLJ20487LOC651348C5orf15ADCK2HLA‐DMA

Paper: PMC9327663
